Paper: PMC11295111 (part 2 of 3)
Source: Rummagene, which extracts columns of genes from supplementary tables. Genes are given as human symbols even where the study used another organism, and not in the table's order.

Column: NIHMS2004230-supplement-Supplementary_Table_S2.xlsx-DEG_list_for_cell_clusters-B_and_plasma_cells
Genes (97): ANKRD44, APBB1IP, ARHGAP24, ARHGDIB, ATP2B1, BANK1, BASP1, BCL2A1, BIRC3, CD24, CD37, CD44, CD48, CD52, CD53, CD55, CD69, CD74, CD82, CD83, CDC42EP3, CDC42SE2, COBLL1, CORO1A, COTL1, CTSH, CTSS, CXCR4, CYBA, CYTIP, DOCK8, EVI2B, EZR, FAM107B, FBXW7, GPR183, HERPUD1, HLA-B, HLA-DMB, HLA-DPA1, HLA-DPB1, HLA-DQA1, HLA-DQB1, HLA-DRA, HLA-DRB1, HLA-DRB5, IFT57, IKZF1, IKZF3, IL10RA, IRF8, ISG20, JCHAIN, KLF6, LAPTM5, LCP1, LTB, LYN, MARCKS, MEF2C, MTSS1, NFKBID, PARP14, PDE4B, PHACTR1, PIM1, PIM2, PLEK, POU2F2, PRKCB, PTPRC, RAB11FIP1, RASGEF1B, RCSD1, REL, RHOH, RILPL2, RIPOR2, RNASET2, RPL28, SEL1L3, SLAMF7, SMAP2, SSR4, STK17A, STK17B, STK4, SWAP70, SYK, SYNGR2, TAGAP, TMEM154, TNFAIP8, TSC22D3, UBALD2, UCP2, WDFY4

Column: NIHMS2004230-supplement-Supplementary_Table_S2.xlsx-DEG_list_for_cell_clusters-Macrophages
Genes (100): AIF1, ARHGAP18, ARL4C, ASAH1, ATP1B3, C1QB, C1orf162, C3AR1, C5AR1, CCL3, CD14, CD163, CD74, CD83, CPVL, CREM, CSF1R, CST3, CTSB, CTSC, CTSS, CXCL16, CXCL2, CXCL3, CXCL8, CYBA, EVI2B, F13A1, FCER1G, FGL2, FYB1, GNA13, GPR183, GRN, HBEGF, HCLS1, HCST, HERPUD1, HIF1A, HLA-DMB, HLA-DPA1, HLA-DPB1, HLA-DQA1, HLA-DQB1, HLA-DRA, HLA-DRB1, HLA-DRB5, IER3, IL1B, INSIG1, IQGAP2, IRS2, ITGB2, KLF6, LAPTM5, LCP1, LGMN, LYVE1, LYZ, MAF, MAN1A1, MARCKS, MEF2C, METRNL, MNDA, MS4A6A, MSR1, NAMPT, NPC2, NR4A2, NR4A3, PDE4B, PHACTR1, PLAUR, PLEK, PPP1CB, PTGER4, PTPRC, PTPRE, RASGEF1B, RBM47, REL, RGS10, RGS2, RILPL2, RNASET2, RUNX1, SAMSN1, SAT1, SGK1, SLC40A1, SMAP2, SRGN, STK17B, TFRC, TGFBI, TNFRSF1B, TYROBP, VAMP8, VEGFA

Column: NIHMS2004230-supplement-Supplementary_Table_S2.xlsx-DEG_list_for_cell_clusters-Smooth_muscle
Genes (99): ABCC9, ACTA2, ACTN1, ACTN4, AHNAK2, ANGPTL1, AREG, ATF3, ATP1B1, BAG3, BCHE, BNC2, BTG3, CA12, CCND2, CETN2, CITED2, CKB, CLDN1, CMYA5, CNN1, CRYAB, CST3, CTNNAL1, CYP1B1, DMD, DNAJB1, DSTN, EMX2, ESR1, FBXO32, FGF7, FILIP1, FLNA, FN1, GEM, GFRA1, GUCY1A2, HMGN5, HPGD, HSPA1A, HSPA1B, HSPB1, HSPB8, HSPH1, ID4, IER3, IGFBP5, JUN, KCNK6, KCNMA1, KIF21A, LAMA4, LMOD1, LONRF2, LPP, MAOB, MAP1B, MEIS2, MT-ND4, MYH11, MYL9, MYLK, NCAM1, NEXN, PCDH7, PDE8B, PDLIM3, PDLIM5, PGR, PIM1, PLEKHO1, PLN, POSTN, PPM1K, PPP1R14A, PRKAR2B, PRUNE2, RBP1, RERG, RGS5, RSPO3, SERTM1, SLMAP, SORBS1, SYNPO2, TAGLN, TCEAL2, THBS1, TPM1, TPM2, TPM4, TSC22D2, TSPAN2, TTLL7, TUBA1A, VCL, WEE1, ZCCHC12

Column: NIHMS2004230-supplement-Supplementary_Table_S2.xlsx-DEG_list_for_cell_clusters-Mast
Genes (100): ACSL4, ALOX5, ALOX5AP, ANKRD28, ANXA1, AREG, ARHGAP18, ASAH1, ATP1B3, BACE2, BCL2A1, BEX4, BIRC3, BMP2K, CCL4, CD37, CD44, CD48, CD69, CD82, CD83, CD84, CD9, CDC42EP3, CPA3, CPEB4, CPM, CREM, CSF1, DDIT4, DUSP14, DUSP6, ELF1, ELL2, FAM107B, FCER1G, GALNT6, GLUL, HIF1A, HPGD, HPGDS, HSP90B1, ID2, IL18, IQGAP2, KLF6, LAPTM5, LCP1, LPCAT2, LTC4S, MAP3K8, MCTP1, MLPH, NFKB1, NFKBIA, NFKBIZ, NTM, PAG1, PAK1, PIM3, PLAUR, PLIN2, POLR1F, PRKX, PTGS2, PTP4A2, PTPN7, RANBP2, RASGEF1B, RASSF5, RBBP8, REL, RGS1, RGS10, RHOH, RPL39, S100A4, SAMSN1, SAT1, SDCBP, SERPINB1, SGK1, SH3BGRL3, SIPA1L1, SKAP1, SRGN, STK17B, STK4, STX3, STXBP6, SYAP1, SYTL3, TMEM154, TMOD3, TNFAIP3, TPSAB1, TPSB2, TYROBP, VAMP8, VWA5A

Column: NIHMS2004230-supplement-Supplementary_Table_S3.xlsx-FT_markers_in_FigS1A-Marker
Genes (41): ACTA2, C1QA, CALB2, CAPS, CD163, CD2, CD34, CD3E, CD79A, CD86, CDH1, CLDN5, COL1A1, CSPG4, CSRP1, DCN, DES, FOLR1, FOXJ1, JCHAIN, KDR, KIT, KRT18, KRT7, KRT8, LRRN4, LYVE1, LYZ, MCAM, MSLN, MYH11, NR2F2, OVGP1, PAX8, PDGFRA, PECAM1, PROX1, RUNX3, TAGLN, TPSB2, VWF

Column: NIHMS2004230-supplement-Supplementary_Table_S3.xlsx-FT_markers_in_FigS1A-Gene
Genes (42): ACTA2, C1QA, CALB2, CAPS, CD163, CD2, CD34, CD3E, CD79A, CD86, CDH1, CLDN5, COL1A1, CSPG4, CSRP1, DCN, DES, EPCAM, FOLR1, FOXJ1, JCHAIN, KDR, KIT, KRT18, KRT7, KRT8, LRRN4, LYVE1, LYZ, MCAM, MSLN, MYH11, NR2F2, OVGP1, PAX8, PDGFRA, PECAM1, PROX1, RUNX3, TAGLN, TPSB2, VWF

Column: NIHMS2004230-supplement-Supplementary_Table_S3.xlsx-Ovary_markers_in_FigS1D-Marker; NIHMS2004230-supplement-Supplementary_Table_S3.xlsx-Ovary_markers_in_FigS1D-Gene
Genes (14): ACTA2, CD14, CLDN5, CSRP1, DCN, GPR183, MCAM, PECAM1, PROX1, RERGL, RGS5, RNASE1, SRGN, WT1

Column: NIHMS2004230-supplement-Supplementary_Table_S3.xlsx-HIPPO_Markers_in_Fig1C-Marker
Genes (19): CD3D, CD3E, CD3G, CD8A, CD8B, FAS, FCGR3A, GNLY, IL7R, KLRD1, KLRF1, LAG3, NCAM1, NCOR2, NKG7, PDCD1, PRF1, PTPRC, TOX

Column: NIHMS2004230-supplement-Supplementary_Table_S3.xlsx-HIPPO_Markers_in_Fig1C-Gene
Genes (40): CCR10, CCR4, CCR5, CCR6, CCR9, CD1C, CD24, CD27, CD28, CD38, CD3D, CD3E, CD3G, CD58, CD69, CD80, CD86, CD8A, CD8B, CD99, CTLA4, CXCR3, CXCR4, FAS, FCGR3A, GNLY, ICOS, IL18, IL7R, KLRD1, KLRF1, LAG3, NCAM1, NCOR2, NKG7, PDCD1, PRF1, PTPRC, TNFSF18, TOX

Column: NIHMS2004230-supplement-Supplementary_Table_S4.xlsx-top_100_DEGs_of_cell_clusters-Gene
Genes (845): A2M, ABHD5, ABI3BP, ACAP1, ACSL1, ACSM3, ACTA2, ACTG2, ACTN1, ACTR2, ADAMTS1, ADAMTS4, ADAMTS5, ADAMTS9, ADGRE5, ADGRF5, ADH1B, ADIRF, ADM, AEBP1, AFAP1L1, AHNAK, AKAP12, AKR1C1, AKR1C3, ALDH1A2, ALKAL2, ANGPT2, ANGPTL1, ANK3, ANKH, ANKRD37, ANKRD44, ANXA1, AOC3, AP1S2, APOA1, APOC1, APOD, APOE, APOL1, APOL3, APOL6, APOLD1, APP, AR, ARAP2, AREG, ARG2, ARHGAP18, ARHGAP29, ARHGDIB, ARHGEF12, ARID5B, ARIH1, ARL4A, ARL4C, ARPC1B, ARRDC3, ASAP1, ASPN, ASS1, ATF3, ATOSA, ATP1A1, ATP1B3, ATP2B1, ATRNL1, ATXN1, AURKA, B2M, B4GALT1, BAALC, BAG3, BAMBI, BASP1, BAZ2B, BEX1, BEX5, BGN, BHLHE41, BIRC3, BOD1L1, BTG1, C12orf75, C1orf115, C3, C4BPB, C5AR1, C7, CADM1, CALB2, CALCRL, CAMK2N1, CASP4, CAV1, CAV2, CAVIN1, CAVIN2, CCBE1, CCDC25, CCDC3, CCDC34, CCDC68, CCDC69, CCDC80, CCDC88A, CCL2, CCL3, CCL4, CCND1, CCND2, CD14, CD320, CD34, CD36, CD37, CD44, CD55, CD59, CD74, CD83, CD9, CDC14A, CDC42EP3, CDH11, CDKN1A, CDKN1C, CDKN2AIP, CEBPD, CEP290, CEP78, CFD, CFH, CFI, CFLAR, CH25H, CHCHD10, CHD1, CHGB, CHL1, CITED2, CKS2, CLDN11, CLDN15, CLDN5, CLEC2B, CLEC2D, CLIC4, CLSTN2, CLU, CMTM6, CMYA5, CNOT6L, COL12A1, COL14A1, COL1A1, COL1A2, COL3A1, COL4A1, COL4A2, COL8A1, COLEC11, COTL1, CPE, CPEB2, CPM, CPVL, CRABP2, CREM, CRIM1, CRIP2, CRISPLD2, CRYAB, CRYBG1, CSF1R, CSGALNACT1, CSRP1, CSRP2, CST3, CTH, CTNNA3, CTNNAL1, CTSC, CTSL, CTSS, CTSZ, CTTNBP2, CXCL12, CXCL16, CXCL2, CXCL3, CXCL8, CYB5A, CYBA, CYCS, DAAM1, DAB2, DBI, DCN, DDIT4, DES, DGKH, DHRS3, DIAPH2, DIRAS3, DKK3, DLK1, DMD, DNAJA1, DNAJB1, DNAJB9, DNTTIP2, DOCK9, DPT, DPYSL3, DRC9, DSP, DST, DSTN, DTX3L, DUSP2, DUSP5, DUSP6, EBF1, EDIL3, EEA1, EFNB2, EGR1, EGR2, EGR3, EHD4, EIF4A3, EIF4E, ELF1, ELK1, ELK3, ELL2, EMCN, EML5, EMP1, EMX2, ENPP2, ENTREP1, EPAS1, EPS8, ERC1, ERRFI1, ESR1, ETS1, ETS2, ETV3, EZR, F3, F8, FABP5, FAM107B, FAM133B, FAM89A, FBLN1, FBLN5, FBXO22, FEZ2, FGD4, FGF7, FGL2, FHL5, FILIP1, FILIP1L, FKBP5, FLNA, FLNB, FLRT2, FLT1, FN1, FNBP1, FOS, FOSB, FOXC1, FOXL2, FRMD4B, FRYL, FRZB, FYN, G0S2, GABARAPL1, GADD45B, GADD45G, GAR1, GAS1, GATA6, GATM, GBP1, GBP2, GBP3, GBP4, GEM, GJA1, GLIPR1, GNA13, GNG11, GNG2, GOLGA4, GOLGB1, GPC3, GPM6A, GPNMB, GPR183, GPRC5A, GPRIN3, GPX3, GRN, GSN, GSTA1, H1-3, HAND2, HAS1, HEG1, HES4, HIF1A, HLA-A, HLA-B, HLA-C, HLA-DPA1, HLA-DPB1, HLA-DRA, HLA-DRB1, HLA-DRB5, HLA-E, HLA-F, HMGCS1, HOMER1, HOPX, HPCAL1, HS3ST1, HSD11B1, HSP90AA1, HSPA1A, HSPA1B, HSPB1, HSPB6, HSPD1, HSPG2, HSPH1, HTRA1, HYAL2, ICAM1, ID1, ID2, ID3, ID4, IER2, IER3, IFI16, IFI27, IFI44L, IFI6, IFIH1, IFIT3, IFITM2, IFITM3, IGF1, IGFBP2, IGFBP3, IGFBP4, IGFBP5, IGFBP6, IGFBP7, IGSF10, IL18, IL1R1, IL32, IL6ST, IL7R, ING2, INHA, INPP4B, INSIG1, INTS6, IRAG1, IRF1, ISG15, ISG20, ISG20L2, ITGA6, ITGA8, ITM2A, ITPKC, ITSN2, JAG1, JAZF1, JMJD1C, JMY, JUN, KCTD12, KDM5B, KDM6B, KLF2, KLF3, KLF4, KLF5, KLF6, KLF7, KLRD1, KRT18, KRT19, LAMA2, LAMA4, LAMB1, LAMP5, LAP3, LBH, LCP2, LDB2, LDB3, LDLR, LEPR, LEPROTL1, LHFPL6, LHX9, LIFR, LIMA1, LIMCH1, LIMS1, LITAF, LMNA, LMO2, LMOD1, LONRF2, LOX, LPAR6, LRRC17, LRRC75A, LRRFIP1, LTBP1, LTBP2, LUM, LXN, LYVE1, MAF, MAFB, MAFF, MAN1A1, MAP1B, MAP1LC3B, MAP3K8, MAP7D3, MAPK10, MARCKS, MARCKSL1, MAT2A, MATN2, MCAM, MECOM, MEDAG, MEF2C, METRNL, MGP, MGST1, MGST2, MIDN, MIS18BP1, MITF, MLF1, MMP19, MMP2, MMRN2, MSMO1, MSR1, MSRB3, MT-CO2, MT-CO3, MT-ND3, MT-ND4, MT1A, MT1E, MT1M, MT2A, MTHFD2, MTUS1, MX1, MYC, MYH11, MYH9, MYL12A, MYL6, MYL9, MYLK, NABP1, NAF1, NAMPT, NAP1L3, NAV3, NCALD, NCOA7, NEDD9, NEFM, NEGR1, NES, NET1, NEXN, NFIB, NFKB1, NFKBIA, NFKBIZ, NHERF1, NICOL1, NID1, NKX3-1, NMB, NNMT, NOSTRIN, NOTCH3, NPDC1, NR2F1, NR4A2, NR4A3, NRIP1, NRK, NRP2, NTRK2, NUAK1, NUDT4, NXN, OCIAD2, OGFRL1, OGN, OMD, OSR2, PALLD, PALMD, PAPSS2, PARP14, PARP8, PAWR, PCDH17, PCSK7, PDE10A, PDE3A, PDE4B, PDGFA, PDK4, PDLIM1, PDLIM3, PDLIM5, PDPN, PEAK1, PECAM1, PEG10, PERP, PFKFB3, PGAP1, PGR, PHACTR2, PHF6, PHIP, PIK3C2A, PIK3IP1, PIK3R1, PIK3R3, PIM1, PIP4K2A, PKHD1L1, PLA2G1B, PLA2G2A, PLAC9, PLAT, PLAUR, PLCB1, PLCXD3, PLIN2, PLK2, PLN, PLPP3, PLS3, PLSCR1, PLSCR4, PLXDC2, PMAIP1, PMEPA1, PNRC1, PODN, PODXL, PPA1, PPM1K, PPP1R12A, PPP1R12B, PPP1R14A, PPP1R15B, PPP1R2, PRCP, PRDM1, PREX2, PRKAR2B, PRKG1, PRLR, PROCR, PROK1, PROX1, PRRX1, PRSS23, PSMB8, PSMB9, PTGIS, PTGS2, PTMA, PTN, PTP4A3, PTPRE, PTPRG, PTX3, RAB11A, RAB29, RAB31, RAMP1, RAMP2, RANBP2, RARRES1, RASGEF1B, RBBP6, RBM47, RBMS3, RBP1, RBP7, RCAN2, RDX, REEP3, REL, RERG, RERGL, REV3L, RGCC, RGS1, RGS10, RGS16, RGS2, RGS5, RHOB, RHOU, RIGI, RILPL2, RNASE1, RND3, RNF19A, RNF213, ROCK1, RORA, RPL10, RPL13, RPL3, RPL41, RPLP1, RPS12, RPS18, RPS2, RPS8, RRAD, RRAS, RRBP1, RSAD2, RUNX1, S100A10, S100A11, S100A16, S100A4, S100A6, S1PR3, SAMD9, SAMD9L, SAMHD1, SAT1, SCD, SDCBP, SEC14L1, SELENOK, SEMA3A, SEMA3C, SEMA4A, SEMA6D, SERINC5, SERPINB9, SERPINE1, SERPINE2, SERPINI1, SFRP1, SFRP4, SGCD, SGK1, SGMS2, SH2D4A, SH3BGRL3, SH3BP5, SH3KBP1, SLC16A9, SLC1A3, SLC22A4, SLC25A25, SLC2A3, SLC39A14, SLC39A8, SLC40A1, SLC7A2, SLF2, SLFN5, SLIT3, SMAD1, SMAP2, SMCHD1, SMOC2, SNCG, SNTB2, SOCS2, SOCS3, SOD2, SOD3, SORBS2, SOX4, SPARC, SPARCL1, SPOCK1, SPOCK2, SPON1, SPON2, SPRR2F, SPRY1, SPTBN1, SRGN, SSR4, STAR, STAT1, STAT4, STK17A, STK17B, STK26, STK4, STOM, SULF1, SULF2, SYAP1, SYNE1, SYNE2, SYNPO2, SYT1, SYTL3, TACC1, TAGLN, TAGLN2, TAP1, TAPBP, TBC1D1, TBX2, TBX3, TCEAL2, TCEAL4, TCEAL7, TCERG1, TCF21, TCF4, TESC, TFPI, TFPI2, TFRC, TGFBR2, TGFBR3, THBD, THBS1, THBS2, THOC2, TIMP1, TIMP3, TIPARP, TJP2, TM4SF1, TM4SF18, TM7SF2, TMEM100, TMEM70, TMSB10, TMSB4X, TNFAIP2, TNFAIP3, TNFAIP8, TNFRSF10D, TNFRSF1B, TNFSF10, TPD52L1, TPM1, TPM2, TPM3, TPM4, TPST2, TRABD2A, TRIB1, TRIM24, TRIP11, TSC22D1, TSC22D3, TSHZ2, TSPAN14, TSPAN5, TSPAN8, TSPO, TTLL7, TUBA1A, TUBA4A, TUBB6, TXNIP, TYROBP, UACA, UAP1, UBXN8, UGCG, USP36, UTRN, VAMP8, VCAM1, VCL, VIM, VMP1, WARS1, WDR45B, WFIKKN2, WIPF1, WIPF3, WNK1, WNT2B, WNT4, WT1, WWTR1, XAF1, ZBTB38, ZC3HAV1, ZDBF2, ZEB1, ZEB2, ZFAND5, ZFHX3, ZFP36, ZFP36L2, ZFYVE16, ZKSCAN1, ZNF141, ZNF331, ZNF431, ZNF593

Column: NIHMS2004230-supplement-Supplementary_Table_S4.xlsx-DEG_list_for_all_cell_clusters-Stroma
Genes (89): ADAMTS4, AKAP12, ANKRD37, AREG, ARG2, ARIH1, ARRDC3, ATP1B3, AURKA, B4GALT1, CD55, CDKN1C, CEBPD, CHD1, CKS2, CLEC2B, CREM, CTH, CYCS, DDIT4, DNAJA1, DNAJB9, DRC9, EIF4A3, EIF4E, ELL2, EMP1, ERRFI1, ETS2, ETV3, FAM133B, GABARAPL1, GADD45G, GAR1, GATA6, GPRC5A, HOMER1, HSPD1, ID2, ING2, ISG20L2, JMY, KLF3, KLF4, MAFF, MAP1LC3B, MARCKSL1, MIDN, MLF1, NAF1, NAMPT, NKX3-1, NR4A2, NR4A3, PDE10A, PEG10, PGAP1, PNRC1, PPP1R15B, PROX1, RANBP2, REL, RGS2, RPL13, RPL3, RPLP1, RPS12, RPS18, RPS8, SAT1, SDCBP, SELENOK, SGK1, STAR, SYAP1, TBX3, TIPARP, TMEM70, TNFRSF10D, UAP1, USP36, VMP1, WDR45B, WFIKKN2, ZC3HAV1, ZDBF2, ZFAND5, ZNF141, ZNF331

Column: NIHMS2004230-supplement-Supplementary_Table_S4.xlsx-DEG_list_for_all_cell_clusters-Stroma_1
Genes (37): ACSM3, ADM, CDKN1C, CDKN2AIP, CITED2, CMYA5, DDIT4, DNAJA1, DNAJB1, EGR1, FOS, FOSB, FOXL2, G0S2, GADD45G, HSP90AA1, HSPA1A, HSPA1B, HSPH1, IER2, INTS6, JUN, KLF4, MAFB, PEG10, PHF6, PLK2, RBP1, RGS2, RPL3, RPS12, RPS2, SAT1, SOX4, TCEAL7, TUBA1A, ZNF431

Column: NIHMS2004230-supplement-Supplementary_Table_S4.xlsx-DEG_list_for_all_cell_clusters-Stroma_2
Genes (51): ACSM3, ANKH, APOA1, APOE, ARG2, ATRNL1, BEX1, BEX5, C4BPB, CCDC69, CD55, CSGALNACT1, CTNNAL1, DRC9, EML5, F8, FGD4, FLNB, GATM, GSTA1, HSP90AA1, IGFBP2, INHA, LIMCH1, MARCKSL1, MMP11, MT-CO2, MT-CO3, MT-ND3, MT-ND4, NRK, PHF6, PLA2G1B, PRKAR2B, RBP1, RNASE1, SCD, SH2D4A, SLC16A9, SPRR2F, STAR, SULF2, TCEAL2, TESC, TM7SF2, TSHZ2, TSPAN5, WFIKKN2, WIPF3, ZNF431, ZNF593

Column: NIHMS2004230-supplement-Supplementary_Table_S4.xlsx-DEG_list_for_all_cell_clusters-Stroma_3
Genes (89): ABI3BP, ADAMTS5, ADH1B, AEBP1, AKAP12, AKR1C1, ANGPTL1, APP, C3, C7, CAMK2N1, CCDC80, CFD, CFH, CLDN11, COL12A1, COL14A1, COL1A2, COLEC11, CRYBG1, CST3, CXCL12, CYB5A, DCN, DLK1, DPT, DPYSL3, EBF1, EMP1, EPS8, F3, FBLN1, FBLN5, FGF7, FLRT2, GAS1, GJA1, GPC3, GPNMB, GPRC5A, GSN, HAS1, HLA-A, HSPB6, HTRA1, IGF1, IGFBP4, IGSF10, IL1R1, IL6ST, ITM2A, KLF4, LAMA4, LDLR, LHX9, LRRC17, LTBP2, LUM, MAPK10, MATN2, MMP2, MSMO1, NCALD, NEGR1, NID1, OGN, OMD, OSR2, PAPSS2, PLA2G2A, PLPP3, PLSCR1, PODN, PPM1K, PROK1, SFRP1, SH3BP5, SMOC2, SPARC, SPON1, SPTBN1, STAR, SYT1, TCEAL4, TCF21, TFRC, TGFBR3, VCAM1, VIM

Column: NIHMS2004230-supplement-Supplementary_Table_S4.xlsx-DEG_list_for_all_cell_clusters-Stroma_4
Genes (23): APOE, CCBE1, CLSTN2, CTNNAL1, DENND2B, GNG11, KRT19, RBP1, RDX, RPL10, RPL13, RPL3, RPL41, RPLP1, RPS12, RPS18, RPS2, RPS8, SERPINE1, SPRR2F, TCEAL2, TCEAL4, TFPI2

Column: NIHMS2004230-supplement-Supplementary_Table_S4.xlsx-DEG_list_for_all_cell_clusters-Stroma_5
Genes (61): AKR1C3, APOC1, APOE, ARHGAP18, ASPN, ASS1, BHLHE41, CAVIN2, CCDC25, CCDC34, CD82, CFD, CHCHD10, CLU, COLEC11, CTSL, DHRS3, FEZ2, GNG11, GSTA1, HSPB6, ID1, IFITM2, ISG15, KLF3, KRT19, LRRC75A, MAP7D3, MGST1, NMB, NPDC1, NXN, OCIAD2, PERP, PPA1, PREX2, PTMA, RAB29, RBP1, RBP7, RPL10, RPL13, RPL3, RPL41, RPLP1, RPS12, RPS18, RPS2, RPS8, SH3BGRL3, SH3KBP1, SLC22A4, SPON1, SSR4, TMSB10, TMSB4X, TPM4, TRABD2A, TSPAN8, TUBA1A, VAMP8

Column: NIHMS2004230-supplement-Supplementary_Table_S4.xlsx-DEG_list_for_all_cell_clusters-Stroma_6
Genes (98): AKAP12, ALKAL2, ARRDC3, BAMBI, C7, CCDC68, CCND2, CDH11, CFH, CFI, CHGB, CHL1, CITED2, CLU, COL12A1, COL14A1, COL1A1, COL1A2, COL3A1, COL8A1, CTNNAL1, DCN, DIRAS3, DKK3, DNAJA1, DNAJB1, EGR2, EGR3, ELK1, FAM133B, FRMD4B, GNG11, GPM6A, HS3ST1, HSD11B1, HSP90AA1, HSPA1A, HSPA1B, HSPH1, HTRA1, ID3, IER2, IGFBP2, IGFBP3, IGFBP4, IGFBP6, ING2, KDM5B, LAMA2, LAMP5, LEPR, LIMCH1, LUM, LXN, MARCKSL1, MIS18BP1, MMP19, MMP2, NFIB, NR2F1, NRP2, PDLIM3, PEG10, PHF6, PLCXD3, PLXDC2, PRKAR2B, RARRES1, RBP1, RND3, RRBP1, RUNX1, SEMA3C, SERINC5, SERPINE1, SERPINE2, SFRP4, SGCD, SLC2A3, SLC40A1, SOX4, SPARC, SPARCL1, SPRR2F, ST7, TCF21, TCF4, TFPI2, TIMP1, TMEM100, TMSB10, TRABD2A, TRIM24, TSPAN5, TSPAN8, UBXN8, WNT4, ZDBF2

Column: NIHMS2004230-supplement-Supplementary_Table_S4.xlsx-DEG_list_for_all_cell_clusters-Stroma_7
Genes (90): AEBP1, AHNAK, AKAP12, ANK3, ARHGEF12, ATOSA, BAZ2B, BOD1L1, C7, CCBE1, CCDC88A, CDH11, CEP290, CHD1, COL12A1, COL14A1, COL1A1, COL1A2, COL3A1, CPEB2, CPM, CRISPLD2, CTNNA3, DGKH, DIAPH2, DMD, DNTTIP2, DST, EEA1, ERC1, FBXO22, FILIP1L, FLNA, FRYL, GOLGA4, GOLGB1, HMGCS1, HSPA1A, ITSN2, JMJD1C, KLF7, MAP1B, MAPK10, MAT2A, MGP, MT-CO2, MT-CO3, MT-ND3, MT-ND4, MTUS1, MYH11, MYLK, NAV3, NRP2, NUDT4, PALLD, PARP14, PCSK7, PDLIM3, PEAK1, PHIP, PIK3C2A, PLCXD3, PPP1R12A, PPP1R12B, PTPRG, RBBP6, RBMS3, ROCK1, RRBP1, SEMA4A, SEMA6D, SLC7A2, SLF2, SOX4, SYNE1, SYNE2, SYNPO2, TCERG1, THBS1, THBS2, TPM1, TRIP11, TSHZ2, UACA, XAF1, ZEB2, ZFYVE16, ZKSCAN1, ZNF431

Column: NIHMS2004230-supplement-Supplementary_Table_S4.xlsx-DEG_list_for_all_cell_clusters-Stroma_8
Genes (100): ABHD5, ALDH1A2, ANXA1, AREG, ARHGAP18, ARL4A, ATF3, ATP1A1, ATP2B1, BAG3, BIRC3, C3, CADM1, CALB2, CD74, CD9, CEP78, CFI, CLDN15, CPE, CST3, CYBA, DSP, EMX2, ENTREP1, ERRFI1, EZR, GAS1, HAS1, HLA-B, HLA-C, HLA-DPB1, HLA-DRA, HLA-DRB1, HLA-F, HMGCS1, ID4, IER3, IFI16, IFI27, IFITM2, IFITM3, IL18, IL1R1, ITPKC, KLF5, KLF6, KRT18, KRT19, LAMA4, LHX9, LIMA1, LRRFIP1, MEDAG, MT-CO2, NAMPT, NAP1L3, NCOA7, NHERF1, NICOL1, NNMT, PCDH17, PERP, PGR, PKHD1L1, PLCB1, PMAIP1, PPA1, PROCR, PSMB8, PTGIS, RARRES1, RERG, S100A10, S100A6, SAT1, SEMA3C, SFRP1, SGMS2, SLC25A25, SLC39A8, SOD2, SPOCK1, SPOCK2, SPRR2F, SSR4, STK26, SULF1, TAPBP, THOC2, TIMP1, TJP2, TM4SF1, TNFAIP2, TPD52L1, TPM3, TSPO, VAMP8, WNT2B, WT1

Column: NIHMS2004230-supplement-Supplementary_Table_S4.xlsx-DEG_list_for_all_cell_clusters-Stroma_9
Genes (98): ADAMTS4, APOL1, APOL3, APOL6, ARRDC3, B2M, BASP1, BIRC3, C3, CASP4, CD74, CD83, CFH, CTSC, CTSS, DLK1, DTX3L, DUSP5, F3, FGF7, FLRT2, GBP1, GBP2, GBP3, GBP4, HIF1A, HLA-A, HLA-B, HLA-C, HLA-DPA1, HLA-DPB1, HLA-DRA, HLA-DRB1, HLA-DRB5, HLA-E, HLA-F, ICAM1, ID2, IER3, IFI16, IFI27, IFI44L, IFI6, IFIH1, IFIT3, IFITM3, IGFBP3, IGFBP4, IL32, IL6ST, ISG15, ISG20, KLF6, LAP3, LIMA1, MX1, NAMPT, NCOA7, NFKBIA, NFKBIZ, NNMT, NRK, PARP14, PIM1, PLSCR1, PPA1, PRRX1, PSMB8, PSMB9, RARRES1, RHOU, RIGI, RND3, RNF213, RSAD2, SAMD9, SAMD9L, SAMHD1, SLC39A14, SNTB2, SOD2, STAR, STAT1, TAP1, TAPBP, TFPI2, TIMP1, TMSB10, TNFAIP2, TNFAIP3, TNFSF10, TRIB1, TSPO, UGCG, VCAM1, VMP1, WARS1, XAF1

Column: NIHMS2004230-supplement-Supplementary_Table_S4.xlsx-DEG_list_for_all_cell_clusters-Perivascular_endothelial
Genes (100): A2M, ACTA2, ADAMTS1, ADIRF, APOLD1, ARID5B, ATF3, BTG1, C12orf75, CAV1, CAV2, CCDC3, CCL2, CD44, CD9, CDKN1A, CH25H, CRIM1, CRISPLD2, CRYAB, CSRP1, CSRP2, DES, DSTN, EDIL3, EPAS1, ETV3, FHL5, FKBP5, FLNA, FOXC1, GADD45B, GEM, GPX3, HLA-B, HLA-C, HSPB1, ID4, IFI27, IGFBP5, IGFBP7, IRAG1, IRF1, JAG1, KLF2, LDB3, LHFPL6, LMOD1, MAP1B, MCAM, MGP, MT1A, MT1E, MT1M, MT2A, MYC, MYH11, MYH9, MYL6, MYL9, MYLK, NEXN, NNMT, NOTCH3, NTRK2, NUDT4, PALLD, PDK4, PDLIM5, PLAC9, PLN, PPP1R12A, PRKG1, PTN, PTP4A3, RCAN2, RERGL, RGS16, RHOB, ROCK1, RRAD, RRAS, S100A4, S100A6, SLC7A2, SNCG, SOCS3, SOD3, SPARCL1, SYNPO2, TAGLN, THBS1, TIMP3, TPM2, TSC22D1, TSC22D3, TTLL7, TXNIP, ZFHX3, ZFP36

Column: NIHMS2004230-supplement-Supplementary_Table_S4.xlsx-DEG_list_for_all_cell_clusters-Perivascular_endothelial_1
Genes (101): A2M, ACTA2, ACTG2, ACTN1, ADIRF, AOC3, APOLD1, ATF3, BGN, C12orf75, CAV1, CAV2, CAVIN1, CCDC3, CCL2, CCND1, CD9, CRIM1, CRIP2, CRYAB, CSRP1, CSRP2, DSTN, EPAS1, ERF, FILIP1, FKBP5, FLNA, FRZB, GPX3, HES4, HLA-B, HSPB1, ID4, IGFBP7, INPP4B, IRAG1, ITGA8, JAG1, LBH, LMOD1, LTBP1, MAP1B, MCAM, MEF2C, MGP, MSRB3, MT1A, MT1E, MT1M, MT2A, MTHFD2, MYH11, MYH9, MYL6, MYL9, MYLK, NET1, NEXN, NOTCH3, NTRK2, PALLD, PDE3A, PDGFA, PDK4, PDLIM1, PLAC9, PLN, PLS3, PMEPA1, PPP1R12A, PPP1R12B, PPP1R14A, PRKG1, PTN, RCAN2, RERGL, RGS16, RGS5, ROCK1, RRAD, RRAS, S100A11, S100A4, S100A6, S1PR3, SERPINI1, SLIT3, SNCG, SOD3, SORBS2, SPARCL1, TACC1, TAGLN, TBC1D1, TBX2, TIMP3, TPM1, TPM2, UTRN, ZFHX3

Column: NIHMS2004230-supplement-Supplementary_Table_S4.xlsx-DEG_list_for_all_cell_clusters-Smooth_muscle
Genes (97): ACTN1, ADAMTS9, AHNAK, AR, ATF3, ATXN1, BASP1, CD44, CDC42EP3, CDKN1C, CLIC4, COL3A1, COL4A2, CRABP2, CRISPLD2, CTSL, CTTNBP2, DAAM1, DAB2, EMP1, EMX2, ENPP2, ESR1, FAM89A, FBLN1, FBLN5, FN1, GAS1, GBP1, GEM, GPNMB, HAND2, HPCAL1, HSPA1A, HSPB1, IER3, IFI16, IFI27, IFITM2, IFITM3, IGF1, IGFBP2, IGFBP6, IL1R1, JAZF1, KRT19, LAMA4, LAMB1, LITAF, LMNA, LONRF2, LRRFIP1, LUM, MAF, MARCKSL1, MEDAG, MITF, MYL6, NEFM, NRIP1, PALLD, PAWR, PDLIM1, PGR, PIM1, PLAT, PLIN2, PLS3, PMEPA1, PRLR, PRSS23, PTGIS, RAB31, RAMP1, REV3L, S100A11, S100A16, S100A6, SAT1, SFRP1, SOD2, SPARC, SPARCL1, SPON2, SULF2, TAGLN, TBX3, TCEAL4, TMSB10, TMSB4X, TPM1, TPM4, TUBA1A, TUBB6, TXNIP, VCL, ZBTB38

Column: NIHMS2004230-supplement-Supplementary_Table_S4.xlsx-DEG_list_for_all_cell_clusters-Endothelial
Genes (99): A2M, ADGRF5, AFAP1L1, AP1S2, APOLD1, APP, ARHGAP29, ARPC1B, B2M, C1orf115, CALCRL, CAV1, CAVIN1, CAVIN2, CD320, CD34, CD59, CD74, CLDN5, CRIP2, CXCL12, CXCL2, DUSP6, EFNB2, EHD4, ELK3, EMCN, EMP1, ENPP2, EPAS1, F8, FLT1, FN1, GNG11, GSN, HEG1, HLA-A, HLA-B, HLA-C, HLA-DPA1, HLA-DPB1, HLA-DRA, HLA-E, HSPG2, HYAL2, ID1, IFI27, IFI44L, IGFBP7, ITGA6, JAG1, KCTD12, LAP3, LDB2, LEPR, LIFR, LRRFIP1, MECOM, MGP, MGST2, MMRN2, MYH9, MYL12A, NEDD9, NES, NNMT, NOSTRIN, NPDC1, NUAK1, PALMD, PDLIM1, PECAM1, PIK3R3, PODXL, PRSS23, RAMP2, RBP7, RNASE1, S100A10, SEC14L1, SLC2A3, SLFN5, SOCS2, SPARCL1, SPRY1, SPTBN1, SRGN, STOM, TACC1, TAGLN2, TCF4, TGFBR2, THBD, TIMP3, TM4SF1, TM4SF18, TPM3, TXNIP, UTRN

Column: NIHMS2004230-supplement-Supplementary_Table_S4.xlsx-DEG_list_for_all_cell_clusters-Lymphatic_endothelial
Genes (98): ADGRF5, ANGPT2, APOD, APOLD1, APP, ARHGAP29, ARL4A, ARPC1B, ASAP1, BAALC, CALCRL, CAVIN1, CAVIN2, CCND1, CD36, CD59, CD9, CLDN5, COL4A1, CRIP2, CTSZ, DOCK9, DSP, DUSP6, ELK3, EPAS1, ETS1, F8, FABP5, GJA1, GNG11, GRN, HLA-A, HLA-B, HLA-E, HYAL2, ID1, IFITM3, IGFBP7, IL6ST, ITGA6, KCTD12, KLF2, KLF4, KLF6, LAMA4, LDB2, LIMS1, LMO2, LOX, LYVE1, MAN1A1, MAP1B, MARCKS, MGST2, MYL12A, NEDD9, NR2F1, PDLIM1, PDPN, PECAM1, PHACTR2, PKHD1L1, PLSCR4, PPP1R2, PRCP, PROX1, PRSS23, PTPRE, PTX3, RAB11A, RAMP2, REEP3, S100A10, S100A16, SDCBP, SEMA3A, SH3BGRL3, SMAD1, SNTB2, SPRY1, SPTBN1, STOM, TFPI, TGFBR2, THBD, TIMP3, TM4SF1, TM4SF18, TMSB10, TPM3, TPST2, TSPAN14, TXNIP, WARS1, WNK1, WWTR1, ZEB1

Column: NIHMS2004230-supplement-Supplementary_Table_S4.xlsx-DEG_list_for_all_cell_clusters-Immune
Genes (97): ACAP1, ACTR2, ADGRE5, ANKRD44, ANXA1, ARAP2, ARHGDIB, ARL4C, ARPC1B, B2M, BIRC3, BTG1, CCL4, CD37, CD44, CD74, CDC14A, CFLAR, CLEC2D, CNOT6L, COTL1, CREM, CRYBG1, CTSS, CYBA, DUSP2, ELF1, ETS1, EZR, FAM107B, FNBP1, FYN, GLIPR1, GNG2, GPR183, GPRIN3, H1-3, HLA-A, HLA-B, HLA-C, HLA-DPA1, HLA-DPB1, HLA-DRA, HLA-E, HLA-F, HOPX, IL32, IL7R, ISG20, KLF6, KLRD1, LEPROTL1, METRNL, MYL12A, NFKBIA, PARP8, PDE4B, PIK3IP1, PIK3R1, PIP4K2A, PPP1R2, PRDM1, PSMB9, RGCC, RGS1, RNF19A, RNF213, RORA, S100A4, SERPINB9, SH3BGRL3, SLC2A3, SLFN5, SMAP2, SMCHD1, SPOCK2, SRGN, SSR4, STAT1, STAT4, STK17A, STK17B, STK4, SYTL3, TAPBP, TMSB4X, TNFAIP3, TNFAIP8, TNFRSF1B, TPM3, TSC22D3, TUBA4A, TXNIP, TYROBP, VAMP8, WIPF1, ZFP36L2
